Paper: PMC13604058
Source: Rummagene, which extracts columns of genes from supplementary tables. Genes are given as human symbols even where the study used another organism, and not in the table's order.

Column: v1.xml-Table_2-Gene
Genes (6): ULK1, TOMM20, GAPDH, BNIP3, ATG12, MAP1LC3B
